Gene lists read by software from the paper's tables and supplementary files (Rummagene). Names were converted to human gene symbols, whatever the organism studied; row order is not kept.

Genes (285): PSPN, SCT, VEGFD, CCL21, INS, IFNE, ROR1, ICAM1, KNG1, CCL8, IFNA14, SEMA5A, CX3CL1, SEMA7A, NMU, SEMA4A, BMP15, CCL2, TGFA, GHRL, NPPC, PDCD1LG2, LRP1, CCL25, PTPRZ1, BMP4, FLT1, APLN, CXCL12, CD74, NRG3, C5, FGF7, MARCO, RSPO1, F11R, NRP1, CSF2, FAS, CCL20, BMP5, POMC, CD40LG, CDH1, THPO, OSTN, APP, NTRK1, IFNA4, IL6, BTC, CD96, PTN, GUCA2A, TIGIT, RIPK1, EFNB3, EPGN, EGFR, JAM2, FGF2, PENK, GDF5, NPR3, EDA, WNT7B, PROKR2, WNT4, LEFTY1, TNFSF8, VIP, DLL1, KITLG, TGFBR3, MDK, CD34, TNFSF18, ACKR1, KLRG1, GPR25, BMP6, ASGR2, TFF1, VEGFC, SORT1, NTF3, IL15, FASLG, CCL1, TNFSF15, PROS1, GDNF, NRTN, DSG2, EFNA4, IFNA16, IFNK, FLT3LG, SELE, ENHO, FGF5, PRL, TNFSF9, PSAP, IFNG, PPY, AGT, TGFB2, PDGFC, FGF8, ADRB2, PTHLH, NRG2, CCL24, HBEGF, CXCR3, ENTPD1, GRP, AGRP, NRG4, TNFSF11, CCL5, NPPA, NOTCH2, CADM1, ANGPT1, FGF6, DSG1, PLAUR, TNFRSF10C, GDF1, CCL28, ADORA2A, NPR1, L1CAM, BDNF, RLN3, NRG1, ARTN, GDF6, TNFSF14, SCGB3A1, AMH, ANGPT2, EREG, INSL5, UCN2, SEMA3E, LGALS9, DSC1, NRP2, EFNB2, INSL6, DLL4, GDF10, FGFR4, SEMA4G, FZD1, CCL18, TNFSF10, CD80, RSPO2, CXCL5, CCL7, CCL19, PF4, CXCL13, EPHA7, UCN, EDN2, ANXA1, TNFSF4, FGFR1, EFNA3, ALCAM, CXCR1, CSF3, CD47, CSF1, GDF9, CCK, DSC2, CD274, RLN1, LEP, SEMA3A, FGF1, GAS6, LEAP2, NPS, AVPR1A, DPP4, NTF4, FGFR2, FGF9, EFNA1, CCL17, EPHB2, SEMA4D, NPW, EFNA2, IL34, IL13, KISS1, XCL1, CXCL2, SEMA4C, PDGFA, WNT5A, GDF2, SELP, PDGFB, SELPLG, CXCL11, VCAM1, WNT2B, TNFSF13, CD28, GP1BA, INSR, CCL27, CCL22, ACVR2A, CXCL16, PDGFD, CD200, THY1, JAM3, IGF1R, WNT2, CXCL17, FGFR3, C3, CCN3, ACKR2, CXCL10, BMP7, SPP1, NTRK2, NECTIN1, FGF23, IFNB1, NPR2, EFNA5, SELL, TNFRSF1A, NGF, SEMA6D, RARRES2, IGF2, ACVR2B, CCL11, EPO, CEACAM1, GRN, PYY, INSL3, ANGPT4, CXCL9, BMP2, GAL, CD48, FCER2, NECTIN2, BMP8A, GDF7, IFNA17, BMP3, GDF11, GDF3, IFNL1, PROK2, TNFSF13B, CORT, RSPO4, BMP10, RSPO3, TNFSF12, ICOS, MSTN, NPB, EPHA4, CD86, CCR8, KDR
Column: mmc5.xlsx-p-values-ensembl_a; mmc5.xlsx-means-ensembl_a; mmc5.xlsx-significant_means-ensembl_a
Caption: angiogenesis, immune cell recruitment, and immunomodulation between stromal populations in the tumor (Figure 6A; **Table S4**)  Table S4List of Interactions in the Tumor-Infiltrating Cells, Related to Figure 6. This table provides the list of interaction pairs between clusters in Figure 1B resulting from our cell-cell communication pipeline. Sheet 1 - p-values; Sheet 2 - mean expression of the average receptor expression level of a cluster and the average ligand expression level of the interacting cluster; Sheet 3 - mean expression of the significant interactions ranked by specificity (p-value < 0.05)

Genes (350): C5AR1, PGF, VCAM1, NTF3, COL2A1, PPBP, IL36RN, PTGIR, GHSR, CD34, PLG, IL36A, C3, TNFRSF1B, F10, IL36G, MMP2, CD244, TNFSF10, IL1A, NTRK1, COL4A3, CD226, LGR5, ADORA2B, LCK, GPR75, SEMA3C, ACKR1, PLA2G2A, HAVCR2, FGF5, GALR1, IGF1, COL7A1, GPR37, CSF1R, IGF2, COL8A2, NOTCH1, RXFP3, CXCR5, IL2, CMKLR2, MADCAM1, SCGB3A1, BDNF, CSPG4, PYY, FBN1, FZD10, NGF, PTH1R, EPHB4, CRHR2, KIT, SELPLG, NPPA, FLT3, IL19, COL4A4, COL19A1, PTGER3, CD200R1, NECTIN3, ERBB3, SPP1, CCR6, FGFR3, CCR3, LGR4, EPOR, CCL18, TNFRSF12A, TYRO3, FZD6, EPHA3, FN1, IFNA2, LAMC1, COL8A1, CX3CR1, C5AR2, AGTR1, LAMA3, COL5A3, NTRK2, CD40, IL13, NPSR1, SCTR, NOTCH3, CXCR6, COL28A1, NPR3, COL9A3, EPO, INHBB, WNT5A, IL1RN, FZD2, DPP4, IL25, COL1A2, PTH2R, CLCF1, COL26A1, CR2, IL20, F11R, GRN, IL1B, COL6A5, FGFR4, ACKR2, DLL1, EPHA1, FGFR1, FZD4, IL17A, COL27A1, IL13RA2, ICOSLG, IL15RA, COL9A2, IL7, TNFRSF13B, LEPR, MC4R, ERBB4, CCR8, SELP, CXCR1, COL6A6, PLXNB2, PLXNB1, FPR2, GPR19, AGTR2, IL36B, MC5R, APLNR, ADORA2A, EDNRA, FPR1, HRH1, PDGFB, PLXND1, ICAM2, CCR4, CCR9, CSF2, IGF2R, FZD3, NECTIN2, MDK, PODXL, SEMA3A, NPPC, JAM3, TSLP, EDAR, CCR10, OMD, CD28, CCR2, CCR1, TBXA2R, IL17F, NAMPT, EGFR, CD209, ADIPOQ, ADORA3, PTPRS, BDKRB1, IL15, ICAM1, FZD1, MRGPRX1, EPHB3, CMKLR1, DSG1, TNFRSF4, NCAM1, LGR6, FGFR2, NRG1, TNFRSF8, VEGFC, FLT4, PDGFD, FZD5, TNFRSF13C, EFNA5, TNFRSF1A, EPHB2, IL10, VWF, PDGFRB, MPL, NMUR1, ITGAL, CNTF, RETN, TGFB3, NPR1, COL17A1, FGF19, PROKR2, VIP, PRLR, GRPR, COL6A1, GUCY2C, FGF7, CD86, COL6A2, COL20A1, COL4A1, CRTAM, NOTCH4, CSF3R, NGFR, FZD9, C3AR1, TNFRSF18, COL4A6, ICAM4, INS, COL10A1, INHBE, GALR2, KISS1R, PF4, TNFRSF11B, FASLG, COPA, CCL11, IL38, FGF4, COL16A1, EPHA2, MIF, CXCR4, PDGFRA, SEMA3F, CXCR3, PDCD1, COL11A1, TGFB2, IL6, ALK, CDH1, COL1A1, CRLF2, TNC, COL5A1, ALB, TGFB1, ACKR4, EDA2R, COL22A1, NTF4, TGFBR3, IL11, EPHA5, COL24A1, PTN, PROKR1, EPHA7, FAS, NPY1R, TNFRSF9, ACKR3, COL15A1, CCL5, GPR35, CD44, COL3A1, TNFRSF25, XCR1, LTBR, MS4A4A, COL18A1, SSTR4, CTLA4, IL5, SIRPG, SSTR1, VTN, COL4A2, COL5A2, OSM, COL9A1, RXFP1, IL9, NOTCH2, FGF3, ADORA1, MERTK, SELE, FGF10, IL4, MC3R, DSG2, CD80, DSC3, SORT1, NECTIN1, IL18, FGF2, TEK, CRIPTO, CCKAR, COL14A1, IL17C, COL12A1, COL4A5, LIF, EFNA2, DSC1, AXL, COL6A3, CD74, MC1R, IDE, IL21, TNFRSF11A, VEGFD, EPHA4, INHBA, VIPR1, PLXNB3, BMPR1A, F2, CCL2, IL33, CCRL2, COL13A1, NPR2, TNFSF13, IL24, CCR7, EPHB1, VEGFB, VEGFA, CD6, NPY4R, NTRK3
Column: mmc5.xlsx-p-values-ensembl_b; mmc5.xlsx-means-ensembl_b; mmc5.xlsx-significant_means-ensembl_b

Paper: PMC7242909
